Gene lists read by software from the paper's tables and supplementary files (Rummagene). Names were converted to human gene symbols, whatever the organism studied; row order is not kept.

Genes (128): BZW2 PRKAB2 HOMER1 IL9R CMC4 RSPH14 TGFBRAP1 RAB36 FBXO25 BOC IL1RAPL2 DOP1B SLC12A7 TPTE2 ITSN1 IGLL5 MSRA POU5F1B ADCY9 LRRC14B DLL1 CEMIP2 ELAVL4 EZHIP MAGED1 NFATC1 PDE1A GSPT2 TDRP ABHD17B NRK OR2S2 SALL3 SRL PSMB1 ANKMY2 NKD2 POU3F3 L3MBTL3 TRIML2 CMYA5 PLEKHG4B MORC3 KIAA1328 CFAP44 CCDC127 SPICE1 ZFP42 PLAC9 ACP6 ZBTB33 CHD1L OSR2 NUDT11 CELF4 MAD1L1 GNAZ DEGS2 USP25 FOCAD NOL11 BPTF WNK3 LRRC72 LRATD2 PDGFA BCR MRM2 MAP7 FAM120B SPRY3 BEGAIN DSCAM GPR45 PPP1R1C MAP3K5 ANKS1B MLLT3 NUDT10 VAMP7 NUDT1 HSPA13 EVL GOLM2 CRYZL1 SULF1 FMO5 ERICH1 SAMSN1 ATP9B FAM120C SNX8 JMY HHIPL1 BRCC3 MRPS9 CYP46A1 GARIN6 CHAF1B TNKS PNPLA4 SFTPD ANXA11 FRMD5 SLCO5A1 MPHOSPH8 TMEM254 C9orf85 TMEM255A TENT2 ZNF596 PRKAR1B BACE2 SIDT1 ITPRID2 FUNDC2 CTDSPL2 HRCT1 TRIML1 NRIP1 WDR76 VCX2 BCL9 RTL1 DLK1 MTCP1 EML1 SAMD3
Column: 13073_2017_472_MOESM2_ESM.docx-0-Gene
Caption: for additional candidate disease genes, we extended our analyses to 6897 CNV deletions harboring **2**  Supplementary table reporting de novo or hemizygous deletions or intragenic duplications encompassing 2–5 genes in recently proposed candidate or not yet associated disease genes. (DOCX 29 kb)

Genes (87): RAP2C PASD1 CSMD3 ARSD ZNHIT6 EDA2R TANC2 ZMIZ1 ZNF185 TENM1 MOSPD1 KIAA0825 TFEB ROBO1 STPG2 TRAPPC10 AWAT1 BRCC3 ADCY2 CNTNAP4 CNTN6 CLCN4 HNRNPC CDKAL1 FAM174A KLHL13 DLG2 VAMP7 ARSF ABCC1 CRK STARD13 SSBP3 DOCK4 ASB11 SHROOM2 ACTRT1 PUDP WDR44 CDH18 DACH2 GLOD5 UBN1 EFHC2 RALGAPA1 DIP2C EGFL6 SH3KBP1 FZD1 CDH4 CD99L2 MAGEC3 LDOC1 VEGFD CPED1 HS6ST2 FRG1 DCAF12L2 PGRMC1 VIPR2 MACROD2 PIK3C3 CPXCR1 ZNF75D GLRA2 ZMYM2 DDX53 PCDH11X TBC1D8B SLITRK5 PRKG2 GPM6B ADGRG4 GUCY2F TEX13B MAP7D3 APOOL PTPRT ADGRG2 CRLF2 STC1 GABRQ HTR2C DSEL MAP3K15 SLC17A6 ENOX2
Column: 13073_2017_472_MOESM1_ESM.docx-0-Gene
Caption: We identified 9**1**  Supplementary table reporting single gene de novo or hemizygous deletions or intragenic duplications in recently proposed candidate or not yet associated disease genes. (DOCX 39 kb)

Paper: PMC5607840
